Gene lists read by software from the paper's tables and supplementary files (Rummagene). Names were converted to human gene symbols, whatever the organism studied; row order is not kept.

Genes (45): RAI1, PAK3, GATAD2B, ATP1A2, SCN8A, NALCN, MECP2, CTNNB1, SLC9A6, PRRT2, GNAS, KCNQ2, CTNND2, VPS13B, GDI1, CDKL5, CASK, FOXG1, NLGN1, ARID1B, KDM6A, SCN1A, EHMT1, PHIP, CHD7, SYNGAP1, GRIN2B, ANKRD11, NAA10, SETD1B, MED13L, GABRA1, DDX3X, SMARCC2, ZMYM2, UBE3A, AKT3, DHCR7, CACNA1A, NEXMIF, TPO, SHANK2, KDM5B, TBX1, KANSL1
Column: Table3.xlsx-Denise-Unnamed_2
Caption: Click here for additional data file

Paper: PMC9403311
